Gene lists read by software from the paper's tables and supplementary files (Rummagene). Names were converted to human gene symbols, whatever the organism studied; row order is not kept.

Genes (78): ADI1, AKR1D1, AKT3, BAALC, BAHCC1, C19orf44, C2orf66, CALN1, CAVIN2, CCNJ, CEP15, CES1, CHPF, CLEC2B, COMMD9, CREG2, DDO, DIPK1B, DRC12, DUSP6, ECHDC1, EEF2KMT, EMC3, EMSY, ETNPPL, FAM149B1, FFAR2, FGD3, FHL3, FUBP3, GIMAP8, HSD17B11, IBTK, IL15, INKA2, ITPA, KBTBD12, KCNJ15, KIAA0232, KLHL24, LOXL2, MANSC1, MCCC2, MR1, MTFP1, MYH11, NDC1, NETO1, NLN, NPEPL1, NSRP1, NTF3, PPIA, PUDP, RPS6KA1, SBF1, SCAMP5, SHB, SHMT1, SPOUT1, SPRY4, TAX1BP3, TBC1D12, TEX9, TMEM132D, TMEM14A, TMEM240, TMEM47, TMEM63C, TRIQK, TSPAN13, TTC17, USF3, VHL, WIPF3, ZC3H12A, ZMYND11, ZNF839
Column: pone.0162485.s006.docx-0-Gene_symbol
Caption: 30 up and 36 down-regulated genes showed the same direction of shifting between stages (**S2 Table**)  DEGs common to both embryonic stages and D35.(DOCX)  Click here for additional data file

Paper: PMC5017601
